Paper: PMC13586276
Gene lists read by software from the paper's tables and supplementary files (Rummagene). Names were converted to human gene symbols, whatever the organism studied; row order is not kept.

Column: v1.xml-Table_1-FC_SP3
Genes (40): RPLP2, AZI2, RBM14, EDC3, HSPD1, HNRNPA1L2, PABPC1L, EEF1A2, H1-3, IGF2BP1, N4BP1, HNRNPC, BAG2, TRIM25, SLC25A4, EDC4, DCP1A, DDX6, HNRNPK, RBMX, YWHAQ, TBK1, PABPC4, DCP1B, PGAM5, SSB, YBX1, NONO, TUBA4A, RO60, PABPC3, SLC25A6, H2BC26, DCP2, PRDX4, YBX3, PABPC1, SFPQ, RPL13, RPS3

Column: v1.xml-Table_1-FC_met
Genes (39): TRIM25, N4BP1, PGAM5, EDC3, YBX1, HNRNPA3, EDC4, SFPQ, TBK1, HNRNPCL2, RPS14, RPLP2, PABPC4, PABPC1L, MIB1, SLC25A6, IGLL5, PABPC3, HSPA2, PABPC1, IGF2BP1, DCP1B, DCP1A, SSB, SLC25A4, LSM14A, RO60, CLTC, RBM14, DDX6, HNRNPC, DCP2, HNRNPM, ELAVL1, IGF2BP3, SLC25A5, IGF2BP2, NONO, AZI2

Column: v1.xml-Table_1-GFP_SP3
Genes (42): HNRNPA1, DDX6, DSG1, NPM1, HNRNPA0, TBK1, DDX3Y, HSPA2, ALB, HNRNPA1L2, HSPA6, DDX3X, DCP1A, HNRNPA3, RPLP0, FLG2, SFPQ, DCP1B, IGF2BP1, HSPA5, RPL12, RBM14, NONO, AZI2, PABPC4, DDX5, PABPC3, HSPA1L, HNRNPA2B1, HNRNPM, PABPC1, EDC4, HSPA1A, NUCLEOLIN, N4BP1, EDC3, RPS27A, RPS19, DDX17, RPS3, DHX9, HSPA8

Column: 42003_2026_10938_MOESM4_ESM.xlsx-List_of_proteins-Benz_FC_SP3
Genes (44): RPL7, ZC3H12A, ECM1, NPM1, RPS14, NUCLEOLIN, EDC4, RPLP1, SRSF7, TENM3, FLOT1, TUBB4B, LGALS7, TAF15, RPS8, TXN, H4C1, EEF1A1, DCP2, HSPD1, CTSD, PATL1, RPS16, RPL24, RPS26, N4BP1, JUP, RPL17, ENO1, RPL14, CSTA, PHGDH, SLC25A5, CCDC158, BLMH, GRN, TEX13C, SF3A2, SFPQ, RPL9, RPS28, RPS3, TCEAL5, H2AX
